Source: Rummagene, which extracts columns of genes from supplementary tables. Genes are given as human symbols even where the study used another organism, and not in the table's order.

Genes (9): SMOC1 IRF7 IFI44L IRF9 IFNAR2 IFITM1 EIF2AK2 IFIT1 ISG15
Column: 12860_2020_Article_250.nxml--Genes
Caption: points using TRIZOL (invitrogen, US). The RNA quantity and quality was measured using a NanoDrop**2**  The qPCR primer pairs for detecting ISG genesForwardIRF9IRF7PKRISG56IFNAR2Mx1OASISG15IFI44LIFITM1Apobec3Gβ-actin

Paper: PMC7027252
